Paper: PMC11998335
Gene lists read by software from the paper's tables and supplementary files (Rummagene). Names were converted to human gene symbols, whatever the organism studied; row order is not kept.

Column: 40001_2025_2484_MOESM1_ESM.docx-3-Unnamed_0; 40001_2025_2484_MOESM1_ESM.docx-3-gene_symbol
Genes (350): GTF3C6, CPNE3, VTI1B, PRKACB, EFNA5, MEX3A, RPLP2, GASK1B, TPD52, SQSTM1, FYRD1, ADRA2A, TSC22D1, TAX1BP1, ISG15, PLEKHA5, TMBIM6, PKM, TMED2, PSAT1, ZBTB10, ATP1B1, HSPA8, NKX3-1, PCK2, PPP4C, RASSF3, EIF4EBP1, PKIB, SARAF, LAMTOR5, CCPG1, ZKSCAN1, ASAH1, MICOS10, HSP90B1, RPS3, NARS1, NUDC, NFIB, CALM1, ATF4, CHCHD10, PTGFR, LTN1, SELENBP1, HSPA5, LIMCH1, MSRB2, CHPT1, SNRPN, SERINC2, LMO4, TXNDC17, PHPT1, LAMA3, HSPE1, PDIA6, CCNH, COX7A2L, RPS13, PARK7, RPS25, TSPAN8, PGK1, HMGN1, NPC1, GTSE1, RPL18A, TIMM10, MRPL33, H2AJ, MYO6, UBALD2, H1-10, CAMK2N1, FUS, AKR1A1, MRPL55, ZBTB16, TUBA1A, BDP1, MTHFD2, MPC2, SSR1, FTH1, GULP1, DSTN, MRPL14, TES, CLDN7, PSMD8, DCTN6, PRAC2, CDC42, MMP16, CALR, ADGRG6, S100P, SAP18, CXXC5, RNF41, ARHGAP29, TUBA4A, ARPC5, SEC61G, MAGEA3, HMGN3, BLVRB, ATP6V0E1, PTMA, RPS19, ENC1, SYCE3, PDCD5, PEG3, MLXIP, MPHOSPH6, TXNRD1, OSBPL8, MANF, MAPKAPK2, TAOK3, OPRK1, CUTA, CDC123, HOXA10, TOP1, TRPM4, LIN7A, NUCLEOLIN, ARF4, ESRP1, CSTB, AP1S1, NAP1L1, PLGRKT, MRPL18, CCDC28B, SLC25A36, HEBP2, RAMP1, GPX4, EHF, SRSF2, DSEL, JUN, PLK1, ERBB3, AIDA, SMDT1, CMC2, GDF15, PPIF, IRF2BP2, PLPP5, SRP9, TRIB3, PMAIP1, CAST, ZNHIT1, MT1G, TMSB4X, NCAM2, STRAP, NDUFS6, EDF1, ATP6V1G1, TKT, PPP1R12A, FOLH1, UAP1, STEAP1, PSME2, BCLAF1, BROX, DSC2, CEBPB, MDK, EPHX1, FAM177A1, RSL24D1, KRT18, TPI1, EIF1, FBXL17, MLF2, MARCKSL1, ARRDC3, TPR, ABCC4, AR, BTG1, RPSA, MRPS34, HSP90AB1, CCDC25, NCOR1, NDUFB4, CS, POMP, SORD, RTL8A, SRRM1, ZNF503, TMEM59, EIF2S2, EIF3H, RAB21, BZW1, ARFGEF3, SAT1, STUB1, TMPRSS2, SCAND1, TMEM258, RPS16, ATP5PD, TCEAL9, IRF6, PLA2G2A, NHERF1, HMGCS2, BAMBI, HSP90AA1, C15orf61, XBP1, SNRPE, RBCK1, NUPR1, RPL4, HSPH1, HOMER2, NDUFS5, H1-0, PRDX1, MRPL58, INSIG2, MAPK6, RPL23A, UQCRH, PRKDC, PRAC1, DDIT3, KCNMA1, DNAJA1, KLK3, RBM8A, RER1, TMEM144, MTX1, GGCT, ENO1, MESP1, MYL6, PTGR1, STMN1, CACYBP, RFC1, FKBP4, ZFP36L1, KIF5B, DDIT4, LASP1, MAOA, TOX3, CYSTM1, VAV3, SFPQ, TFPI, CCT6A, RBBP4, COX7A2, DNAJB14, RPL10, CCT8, ANKRD29, H1-2, ASPM, RPS29, DYNLL1, MYCBP2, ECHS1, CLGN, ANK3, RPS28, CCT3, MACROD1, SKP1, H3-3A, HES6, SOD1, H4C3, DEGS1, KLK2, RTN3, TCEAL8, RRP36, EEF1D, MRPL20, TCEA3, LRRN1, SLC3A2, COX20, ATP11A, CHCHD5, ATP5IF1, GRINA, CHCHD2, ZMYND11, SLC7A11, SERBP1, HDLBP, LUZP2, SCP2, TTC3, BANF1, NAA20, GFUS, ARL2, RPL27A, SRPK2, ETV1, ASNS, UFC1, HMOX1, CCDC57, TSLIG1, IGFBP5, ENDOD1, GLO1, FNDC10, CPTP, NOP56, HADHA, LAMP2, NUSAP1, TJP1, AHCY, STEAP2, MLEC, FAM43A, DBI, ATG3, P4HB, GPI, FASN, GUK1, HES4, ATP5PF
